Paper: PMC8699593
Gene lists read by software from the paper's tables and supplementary files (Rummagene). Names were converted to human gene symbols, whatever the organism studied; row order is not kept.

Column: cancers-13-06274.nxml--2
Caption: of genes showing skews in arginine substitution biases for histidine, cysteine, glutamine, and tryptophan (**Table 1**)  Substitution bias of selected genes 1IDH1TCP10L2NEK9TXKCYP2D6NCF1OR4C3KRTAP4-8BMP8AFGFR3RFPL3PPP6CHASPINDTX2PRSS1POTEB2CAMKK2PARNOR9G1NPIPA5PRB2BUB1BAC004223.3RAD51DGNL3RNASELMAXGNAQIRF5CSPRB1FAM120BCLEC4MOR1L6IST1PDCL3SPAG11B
Genes (30): BMP8A BUB1B CAMKK2 CLEC4M CS CYP2D6 DTX2 FAM120B GNL3 HASPIN IRF5 IST1 KRTAP4-8 NCF1 NEK9 NPIPA5 OR1L6 OR4C3 OR9G1 PARN PDCL3 POTEB2 PRB1 PRB2 PRSS1 RAD51D RFPL3 RNASEL SPAG11B TXK
